Gene lists read by software from the paper's tables and supplementary files (Rummagene). Names were converted to human gene symbols, whatever the organism studied; row order is not kept.

Genes (75): ABHD4 ACSS1 ADORA2A ANKMY1 BACH2 BRD9 CAPN6 CAT CCDC175 CCNDBP1 CEACAM6 CEP68 CLC COL18A1 CP CREG1 CTHRC1 CTSG CUL7 DBN1 DEFA3 DOCK9 DPY19L2 ELANE EPAS1 EPX F5 FARP1 FOLR3 FRAT1 FSD2 HAPLN1 HDGFL3 HIF1A ICMT IGDCC4 ITGA7 KLF8 KLK3 LCN2 LILRA2 MBP MTARC1 NCF1 NOMO2 NOS1 NOS1AP NRGN NUDT2 OLFM4 OSMR PEDS1 PIGQ PIR PLLP PMP22 POPDC1 POPDC3 PRG2 PRG3 PRTN3 RNASE3 RTN1 S100A10 SCPEP1 SDF2L1 SERPINB10 SLC22A4 SLC38A3 TAGLN2 TMEM107 TMEM154 TMOD1 TUBA4A ZNF821
Column: 12885_2024_13278_MOESM3_ESM.xlsx-Supplementary_Table_3_vennData-Unnamed_4

Genes (42): ADRB2 ARFGAP1 BCL6 BNIP1 CCL4 CDC37 CDK17 CPA3 DPYD ENDOD1 ERAP1 FCER1A FHL1 GCNT4 GPAM GPD1L H2AJ HOXC6 LEP LRRC1 MAP3K5 MED23 MVB12A PALMD PFKFB1 PMM2 PTGER3 PTPRD RFLNA RNF121 SAC3D1 SNN SPI1 THOC6 THSD4 TIMM44 TMTC1 TSTD1 UTRN VASH2 ZBTB20 ZC3HAV1L
Column: 12885_2024_13278_MOESM3_ESM.xlsx-Supplementary_Table_3_vennData-Unnamed_5

Genes (39): ABCA6 ABLIM1 ADGRG1 ADH1B ADIPOQ AKAP12 ALDH1A3 CD226 CD36 CHRDL1 CIDEC CILP2 CLDN11 EPYC FABP4 G0S2 GFRA1 HHIP ITGA8 KCNB1 LEPR LILRA1 MAPK10 MSL3B NFIA PANX3 PCK1 PLAAT5 PLAT PLIN1 RERGL SH3BGRL2 SORBS1 SOX11 STOM TGFBR3 TMEM177 TMEM88 WIF1
Column: 12885_2024_13278_MOESM3_ESM.xlsx-Supplementary_Table_3_vennData-Unnamed_6

Paper: PMC11905593 (part 3 of 3)
